Paper: PMC11212729
Gene lists read by software from the paper's tables and supplementary files (Rummagene). Names were converted to human gene symbols, whatever the organism studied; row order is not kept.

Column: sciadv.adn5228_sm.pdf-27-Gene
Genes (38): ADORA2B ANKRD13A ANKRD50 AP5B1 ARRB1 BET1L CDC42SE2 CEP83 CNIH3 COG8 COLEC12 EHD3 HTR7 IL1B ITGA2 JMJD6 MCTP1 MICAL1 MYD88 NRBP2 P2RY2 PECAM1 PEG10 PIK3R4 PPP3CC PREB PTPRJ RAB27A RAB31 RHOU SLC9B2 SNX33 SPAST STX1A TMEM87B USE1 VPS54 WNT5A

Column: sciadv.adn5228_sm.pdf-28-HSPG2
Genes (41): ACTG1 ANGPT1 ANK2 AP5Z1 ARL4C CACNA1A CACNA1C CBARP CUBN DEF6 DNM1 EZR FCHO1 FER1L5 HIP1R HMMR IL15 INSIG1 LDLR MAPK10 MAPK8IP3 MFSD2A MILR1 MYO1F NLGN3 P2RX7 PICK1 RAB26 RIN1 SEPTIN1 SERPINE1 SNAP25 SPHK1 SPIRE2 SPTBN2 STX1B SYT1 SYTL3 TG TNK2 UNC13D

Column: sciadv.adn5228_sm.pdf-29-DENND3
Genes (24): APOA1 APOC3 ARC ASGR1 BTK CDK5R1 CFP CHRNA4 CSPG5 GRIP2 HAMP HMOX1 HSPA1B IL13 ITGAM LY75 NECAB2 PACSIN1 PRKCG PTAFR PTGER3 RAB11FIP4 RHOH TRIM72
